Gene lists read by software from the paper's tables and supplementary files (Rummagene). Names were converted to human gene symbols, whatever the organism studied; row order is not kept.

Genes (31): ADAM23, ADCYAP1, ADRA1A, CADPS, CD44, DRD2, ERBB4, GABRA1, GABRG2, GAD2, GPR158, HCN1, ITGA2, ITGA5, KCNQ3, LRRTM1, MMP9, NEFL, NEFM, NEGR1, OPCML, RAPSN, RPS2, SCN1A, SLC10A4, SLC32A1, SLITRK2, SPHK1, SPTBN2, SV2C, SYT2
Column: sj-pdf-1-aon-10.1177_09727531241310048.pdf-0-Gene; sj-pdf-1-aon-10.1177_09727531241310048.pdf-0-Gene

Genes (6): GLRA2, KCNN2, NEFH, NEFL, NEFM, PCDH8
Column: sj-pdf-1-aon-10.1177_09727531241310048.pdf-1-ADRA1A; sj-pdf-1-aon-10.1177_09727531241310048.pdf-1-ADRA1A

Genes (40): ADCY8, AMPH, ATP2B3, BRSK1, CDH10, CHRM3, CHRNA4, CTNNA2, DNAJC6, DNM1, FAAH, GABRA2, GABRB1, GAP43, GRIA1, GRIA4, GRIN1, GRM7, KCNA2, KCNC4, MAP1A, NAPB, NCS1, NECAB2, NRXN1, PPFIA3, PPP1R9A, RAB3C, SLC1A2, SLC6A1, SLC6A3, SNCB, SNPH, SYN2, SYP, SYT2, SYT5, SYT9, TRIM9, VAMP1
Column: sj-pdf-1-aon-10.1177_09727531241310048.pdf-2-KIF2C; sj-pdf-1-aon-10.1177_09727531241310048.pdf-2-KIF2C

Genes (39): ADCYAP1, ADD2, ADRA1A, ANKS1B, AP3B2, ATP2B2, ATP6V1G2, CACNA1B, CACNA2D2, CDK5R1, CDK5R2, CNTNAP2, CPLX3, DDN, GAD1, GNAL, GRIA3, GRIN2B, GRM2, HTR1A, KCNH1, KCNJ11, NRXN3, NTNG1, PENK, PHF24, PRKCG, PRRT2, RAB3B, RGS9, RPH3A, RTN4R, SH3GL2, SLC32A1, STX1B, SV2A, SVOP, TMEM163, TSPOAP1
Column: sj-pdf-1-aon-10.1177_09727531241310048.pdf-3-GPM6A; sj-pdf-1-aon-10.1177_09727531241310048.pdf-3-GPM6A

Genes (39): ADAM23, ATP1A3, BSN, CACNB4, CADPS, CALY, CAMK2A, CHRM1, CNR1, CNTN6, CPLX1, CRMP1, ERC2, GABBR2, GABRA3, GABRA5, GRIA2, GRIK3, GRM4, KCNC1, LAMP5, LINGO1, MAL2, NEFL, NPY, PACSIN1, PDYN, SCN1A, SCN8A, SLC17A6, SLC17A7, SLC24A2, SLC30A3, SNAP91, SPTBN2, SV2B, SV2C, SYNGR3, UNC13A
Column: sj-pdf-1-aon-10.1177_09727531241310048.pdf-4-CALB1; sj-pdf-1-aon-10.1177_09727531241310048.pdf-4-CALB1

Genes (22): CCK, DRD2, GAD2, GRIN2A, HCN1, KCNA4, KCNC2, KCNJ3, KCNJ9, KCNQ5, NEFM, NPTX2, NPY2R, PCLO, RGS7, RIMBP2, SNAP25, SST, SYN1, SYNPR, SYT1, TAC1
Column: sj-pdf-1-aon-10.1177_09727531241310048.pdf-5-RIMS1; sj-pdf-1-aon-10.1177_09727531241310048.pdf-5-RIMS1

Genes (39): ADGRB3, AGAP2, AMPH, ASIC2, BRSK1, CAMK2B, CDH10, CHN2, CHRM3, CHRNA4, CLSTN2, CNTN2, CRTAC1, CTNNA2, CTNND2, DLG4, DRP2, ELFN1, GABRA2, GABRB1, GRIA1, GRIA4, GRIN3A, IQSEC3, KCNA2, KCND3, MYO5B, NAPB, NCS1, NRCAM, NRGN, NSG2, OLFM1, PPP1R9A, PTPRT, SHANK2, SYT3, TENM2, TSPAN7
Column: sj-pdf-1-aon-10.1177_09727531241310048.pdf-6-KIF2C; sj-pdf-1-aon-10.1177_09727531241310048.pdf-6-KIF2C

Genes (39): ADCY1, ANK3, ANKS1B, CACNG8, CLSTN3, CPLX1, CSPG5, DLGAP2, FAAH, GABRD, GLRB, GRID2, GRIN1, GRM2, HOMER2, ICAM5, IGSF11, KCNAB2, KCNC4, KCND2, KIF1A, KIF5C, LIN7B, LRRC4B, LRRC4C, MAP1A, MAP2, NLGN1, PAK3, PCDH10, PRKCZ, RIMS3, ROBO2, SHANK1, SLC6A1, SLC6A3, SORCS3, SRGAP3, WASF1
Column: sj-pdf-1-aon-10.1177_09727531241310048.pdf-7-NECAB2; sj-pdf-1-aon-10.1177_09727531241310048.pdf-7-NECAB2

Genes (36): ADAM22, ADD2, ADRA1A, ATP2B2, CAMKV, CRHR1, DDN, DLGAP1, DLGAP3, FRMPD4, GABRG2, GRIA3, GRIK2, GRIN2B, IGSF21, KCNH1, KCNQ2, LRFN5, LRRTM3, NEGR1, NETO1, NETO2, NLGN3, OLFM2, PAK6, PLPPR4, PPP1R1B, PRKCG, PRMT8, RGS9, SEMA4F, SH3GL2, SHISA9, SLC12A5, SYT17, TMEM108
Column: sj-pdf-1-aon-10.1177_09727531241310048.pdf-8-SYT1; sj-pdf-1-aon-10.1177_09727531241310048.pdf-8-SYT1

Genes (42): ATP1A3, BCL11A, CACNG2, CACNG5, CADM2, CALB1, CALY, CAMK2A, CAMK4, CHRM1, CNIH2, CNKSR2, CRMP1, DCLK1, FLRT3, FRRS1L, GABBR2, GABRA3, GABRA4, GABRA5, GNAL, GRIA2, GRIK3, GRM5, HPCA, ITPKA, KCNC1, KCNQ3, LRRTM2, MAPK10, NEFH, NEFL, OPCML, PACSIN1, PSD, SCN8A, SHISA7, SLITRK1, SLITRK2, SLITRK5, SNAP91, SPOCK1
Column: sj-pdf-1-aon-10.1177_09727531241310048.pdf-9-GABRA1; sj-pdf-1-aon-10.1177_09727531241310048.pdf-9-GABRA1

Genes (23): ACTN2, AKAP5, ARC, CACNG3, DLG2, DRD2, GABRB3, GPR158, GRIN2A, HCN1, INA, KCNA4, KCNJ4, KCNQ5, NEFM, NGEF, NPTX2, NRN1, RASGRF1, RGS7, SLC24A2, SLITRK3, SPTBN2
Column: sj-pdf-1-aon-10.1177_09727531241310048.pdf-10-LRRTM1; sj-pdf-1-aon-10.1177_09727531241310048.pdf-10-LRRTM1

Paper: PMC11775937
